Gene lists read by software from the paper's tables and supplementary files (Rummagene). Names were converted to human gene symbols, whatever the organism studied; row order is not kept.

Genes (10): FOXM1, SMAD1, NLRP3, SMAD4, PTEN, KLF2, WNT1, STAT3, CD47, AURKA
Column: 40169_2020_Article_256.nxml--Target_mRNA
Caption: transcripts predicted to play a critical role in the pathogenesis of ATH [4] (Table **3**)  lncRNA:miRNA:mRNA axis in atherosclerosis progressionSMAD4FOXM1STAT3CD47SMAD1NLRP3Bmi-1MMPsHIF-1αRunx2AURKAPTENn.d.IκBβWNT1KLF2

Paper: PMC6995802
